Paper: PMC8473692
Gene lists read by software from the paper's tables and supplementary files (Rummagene). Names were converted to human gene symbols, whatever the organism studied; row order is not kept.

Column: fonc-11-721249.nxml--Specific_mechanisms
Genes (5): CCR9, CD8A, DCX, ITGAE, TNF
